Paper: PMC10326020 (part 6 of 7)
Gene lists read by software from the paper's tables and supplementary files (Rummagene). Names were converted to human gene symbols, whatever the organism studied; row order is not kept.

Column: 41467_2023_39729_MOESM11_ESM.xlsx-SupplementaryData8-TGFB_associations4
Caption: similar ligands. We ranked the nodes of the TGFβ1 and BMP2 IANs (Supplementary Data **8,**)  Supplementary Data 8
Genes (2480): A2ML1 A4GALT AADAT AARS1 ABCA12 ABCB6 ABCC2 ABCC3 ABCD1 ABCG1 ABHD16A ABHD17C ABHD4 ABHD5 ABI3BP ABLIM1 ABLIM2 ABLIM3 ABR ABTB2 ABTB3 ACAT2 ACE2 ACER3 ACKR3 ACKR4 ACLY ACOD1 ACOT11 ACOT7 ACOT9 ACOX2 ACP2 ACP3 ACSF2 ACSL4 ACSL5 ACTB ACTG1 ACTN1 ADAM12 ADAM19 ADAM8 ADAMTS1 ADAMTS15 ADAMTS6 ADAMTSL4 ADAR ADCY7 ADGRA3 ADGRE2 ADGRE5 ADGRF1 ADGRF4 ADGRG1 ADGRL2 ADIRF ADM ADM2 ADORA2B ADRB2 ADSS1 AFAP1L1 AFAP1L2 AHNAK2 AIM2 AKAP12 AKIP1 AKR1B10 AKR1B15 AKR1C1 AKR1C2 AKR1C3 ALDH1A2 ALDH1A3 ALDH1B1 ALDH1L2 ALDH3A1 ALDH3A2 ALDH3B1 ALDH3B2 ALDH6A1 ALDOC ALOX12B ALOX15B ALOX5AP ALOXE3 ALPK1 ALPP ALYREF AMD1 AMIGO2 AMOTL2 AMTN AMY2B ANG ANGPT1 ANGPTL4 ANK2 ANKRD2 ANKS1B ANLN ANO4 ANP32E ANPEP ANTXR2 ANXA3 ANXA5 ANXA6 ANXA8 ANXA8L1 AOPEP AOX1 AP1S3 AP5B1 APBB2 APBB3 APCDD1 APOBEC3B APOBEC3G APOL1 APOL2 APOL3 APOL4 AQP3 AQP9 AREG ARF4 ARG2 ARHGAP11A ARHGAP11B ARHGAP22 ARHGAP26 ARHGAP29 ARHGDIB ARHGEF10 ARHGEF18 ARHGEF37 ARHGEF39 ARHGEF4 ARHGEF40 ARID5A ARID5B ARL4A ARL4C ARL4D ARRDC2 ARRDC3 ARRDC4 ARSI ART3 ASAP3 ASF1B ASNS ASPG ASPHD2 ASPM ASS1 ATAD2 ATAD3B ATAD5 ATF3 ATG9B ATOH8 ATOSA ATOSB ATP10B ATP13A3 ATP1A1 ATP1B1 ATP2B4 ATP6V0A4 ATP6V0E2 ATP6V1B1 ATP8A2 ATP8B2 AUNIP AURKA AURKB AVPI1 AXL AZGP1 B3GALNT1 B3GNT2 B3GNT3 B3GNT8 B4GALNT1 B4GALT6 BACH1 BAG1 BAK1 BAMBI BARD1 BASP1 BATF2 BATF3 BBC3 BBOX1 BCAN BCAP29 BCAR3 BCKDHA BCL11A BCL2L1 BCL2L11 BCL2L12 BCL2L14 BCL3 BCL6 BDH1 BDKRB1 BDKRB2 BEST2 BHLHE40 BHLHE41 BICDL1 BICDL2 BIN1 BIRC3 BIRC5 BKGD BLACAT1 BLM BLNK BLTP3A BLVRB BMAL1 BMAL2 BMERB1 BMP2 BMP6 BNIP3 BORA BPGM BRCA1 BRCA2 BRI3BP BRIP1 BST2 BTC BTG1 BTG2 BTN2A2 BTN3A1 BTN3A2 BTN3A3 BUB1 BUB1B C11orf24 C11orf91 C18orf54 C1QTNF6 C1RL C1S C1orf116 C1orf21 C1orf210 C2 C20orf141 C3 C4A C4B C4orf36 C4orf46 C5AR1 C5AR2 C5orf46 CA11 CA12 CA2 CA9 CACFD1 CACNA2D3 CACYBP CALCOCO1 CALCOCO2 CALHM2 CALM3 CALML3 CALML5 CALR CALU CAMK2B CAMK2D CAMK2N1 CAMKK1 CAMLG CAND2 CAP1 CAP2 CAPN2 CAPN3 CAPRIN2 CARD10 CARD16 CARHSP1 CASP1 CASP10 CASP4 CASP7 CASP8 CASTOR1 CAVIN1 CAVIN2 CAVIN3 CBR3 CBS CBX4 CCBE1 CCDC107 CCDC134 CCDC150 CCDC18 CCDC33 CCDC68 CCDC69 CCDC71L CCDC80 CCDC9B CCL2 CCL20 CCN1 CCN2 CCN5 CCNA1 CCNA2 CCNB1 CCNB2 CCND1 CCNE1 CCNE2 CCNF CCNJL CCNP CCPG1 CD14 CD164L2 CD24 CD274 CD276 CD36 CD40 CD47 CD53 CD55 CD68 CD7 CD70 CD74 CD82 CD9 CDA CDC20 CDC25A CDC25B CDC25C CDC42BPG CDC42EP2 CDC45 CDC6 CDC7 CDCA2 CDCA3 CDCA4 CDCA5 CDCA7 CDCA8 CDCP1 CDH1 CDH13 CDH16 CDH2 CDH4 CDK1 CDK14 CDK18 CDK2 CDKN1C CDKN2D CDKN3 CDR2 CDR2L CDSN CDT1 CEACAM1 CEBPD CEL CELSR2 CENPA CENPE CENPF CENPH CENPI CENPK CENPL CENPM CENPN CENPO CENPP CENPS-CORT CENPU CENPV CENPW CENPX CEP55 CEP57L1 CEP78 CERCAM CERK CES1 CES2 CES4A CFAP251 CFAP61 CFB CFH CFI CFL1 CGAS CGB5 CGB8 CHAC1 CHAF1A CHAF1B CHCHD10 CHEK2 CHI3L1 CHI3L2 CHN1 CHORDC1 CHRD CHRNA5 CHRNA9 CHRNB1 CHST11 CHST15 CHST2 CHTF18 CIART CIITA CIMAP1B CIP2A CIPC CISH CIT CITED2 CITED4 CKAP2 CKB CKLF CKS1B CKS2 CLCA2 CLCA4 CLDN1 CLDN4 CLDN7 CLEC12B CLEC2B CLIC1 CLIC3 CLMB CLMN CLMP CLSPN CLU CMKLR2 CMPK2 CMTM3 CMTM7 CNDP2 CNFN CNN2 CNN3 CNTNAP1 COBL COL12A1 COL1A1 COL27A1 COL28A1 COL2A1 COL4A1 COL4A2 COL6A1 COL6A3 COL7A1 COL8A1 COQ8A CORO1A CORO2B CORO6 COXFA4L3 CPA4 CPAP CPE CPNE2 CRABP2 CRAT CRCT1 CREB3 CREB3L2 CREB5 CREBRF CREG1 CREG2 CRIP2 CRLF1 CRY1 CRYAB CRYBG2 CSAG3 CSE1L CSF1 CSF1R CSF3 CSGALNACT1 CSRNP1 CSRP1 CSRP2 CST6 CTNNAL1 CTPS1 CTSB CTSC CTSD CTSF CTSH CTSL CTSO CTSS CTSV CXADR CXCL1 CXCL10 CXCL17 CXCL2 CXCL3 CXCL8 CXCL9 CXCR1 CXCR4 CYB5D2 CYBRD1 CYFIP2 CYLD CYP1A1 CYP21A2 CYP27B1 CYP39A1 CYP3A5 CYP4B1 CYP4F11 CYP4F12 CYP4F3 CYP4V2 CYP51A1 CYRIA CYSRT1 CYTH1 D2HGDH DAAM1 DAB2 DAPK2 DAPK3 DAPL1 DAPP1 DAW1 DBF4 DBF4B DBNDD2 DBP DCAKD DCBLD2 DCK DCLRE1B DCN DCST2 DDAH1 DDAH2 DDIAS DDIT3 DDIT4 DDR1 DDR2 DDX11 DDX39A DDX60 DDX60L DEFB1 DEFB131B DENND1A DENND1C DENND3 DENND5A DEPDC1 DEPDC1B DEPTOR DEXI DGAT2 DGKG DGKI DGLUCY DHCR7 DHFR DHRS13 DHRS2 DHRS3 DHRS9 DHX37 DHX58 DIAPH3 DIO2 DIXDC1 DKK1 DLC1 DLG5 DLGAP5 DLL1 DLX1 DLX2 DLX3 DMBT1 DMGDH DNA2 DNAJA1 DNAJB2 DNAJB5 DNAJC12 DNAJC4 DNAJC9 DNER DNMT1 DOC2A DOCK10 DOCK2 DOHH DOK4 DOK7 DONSON DPYD DPYSL3 DQX1 DRAM1 DSC2 DSC3 DSCC1 DSG3 DSN1 DSP DST DTL DTX3L DTYMK DUOXA1 DUSP10 DUSP2 DUSP23 DUSP4 DUSP5 DUSP6 DUSP8 DYRK1B DYRK4 E2F1 E2F8 EBP ECM2 ECSCR ECT2 EDARADD EDN1 EDN2 EEIG1 EFEMP1 EFNA1 EFNA3 EFNB2 EFNB3 EGLN3 EGR1 EGR3 EHD1 EHF EIF2AK2 EIF4A2 EIF4B EIF4EBP3 EIF5A2 ELF3 ELFN2 ELL2 ELL3 ELOVL4 EME1 EML1 EMP1 EMP3 ENC1 ENG ENKUR ENTPD2 ENTPD3 EPAS1 EPB41L1 EPB41L2 EPB41L4A EPCAM EPGN EPHA2 EPHB2 EPHB3 EPHB6 EPHX1 EPHX4 EPN3 EPOP EPPK1 EPS8 ERAP1 ERBB3 ERCC6L EREG ERI1 ERMAP ERRFI1 ERVMER34-1 ESCO2 ESPL1 ESPN ETNK2 ETS1 ETS2 ETV1 ETV4 ETV5 ETV7 EVA1A EVI2A EVI2B EVPLL EXO1 EXOC3L1 EXOC6 EXOSC5 EXOSC8 EXOSC9 EZH2 F12 F2R F3 F5 FADS1 FADS2 FADS3 FAM107B FAM110C FAM111A FAM111B FAM114A1 FAM167A FAM167B FAM171A1 FAM20A FAM20C FAM220A FAM241B FAM25A FAM25C FAM43A FAM78B FAM81A FANCA FANCB FANCD2 FANCG FANCI FAP FAT2 FAXDC2 FBLIM1 FBLN1 FBLN5 FBN1 FBXL16 FBXO2 FBXO32 FBXO5 FBXO6 FCGR2A FDCSP FDFT1 FDPS FEN1 FERMT1 FGD6 FGF1 FGF13 FGF2 FGF5 FGFBP1 FGFR3 FHL2 FHOD1 FHOD3 FIGNL1 FIRRM FJX1 FKBP5 FLI1 FLNA FLNB FLOT2 FLRT2 FLRT3 FLT3LG FLVCR2 FMC1 FMN2 FMNL1 FN1 FNDC3B FNDC4 FOLR1 FOLR3 FOS FOSL1 FOSL2 FOXA1 FOXM1 FOXN1 FOXO1 FOXQ1 FRMD3 FRMD6 FSCN1 FST FSTL1 FSTL3 FTH1 FTL FUS FUZ FXYD3 FXYD5 FYB1 FYN FZD8 GABARAPL1 GABRA2 GABRE GADD45A GADD45B GALNT10 GALNT14 GALNT15 GALNT2 GALNT6 GAMT GAREM1 GAS1 GAS2L3 GAS6 GBP1 GBP2 GBP3 GBP4 GBP5 GBP6 GCA GCH1 GCLC GCNT1 GCNT3 GDF11 GDF15 GDPD3 GDPD5 GEMIN4 GEN1 GFAP GFPT2 GGT5 GHR GIMAP2 GINS1 GINS2 GINS3 GINS4 GJA5 GJB2 GJC1 GK GLA GLCCI1 GLDC GLIPR1 GLS2 GLUD1 GLUL GMNN GMPPB GMPR GNA15 GNG11 GNG4 GNPNAT1 GOLM1 GPAM GPAT3 GPC6 GPD2 GPM6A GPM6B GPNMB GPR141 GPR155 GPR15LG GPR161 GPR39 GPR68 GPRC5A GPRC5C GPT GPT2 GPX2 GPX4 GRAMD1B GRAMD2A GRAMD2B GRAMD4 GRB14 GRB7 GREB1 GREB1L GRHL1 GRHL3 GRINA GSAP GSDMC GSDMD GSN GSTA4 GSTK1 GSTO1 GTSE1 H1-0 H1-2 H2AC18 H2AC19 H2AC25 H2AC6 H2AX H2AZ1 H2BC12 H2BC21 H2BC5 H3C14 H3C15 H3C6 H4C14 H4C15 H4C8 HACD3 HADHB HAGHL HAPLN3 HAS3 HASPIN HAT1 HAUS7 HAUS8 HBEGF HBP1 HCFC1R1 HDAC5 HDAC9 HEG1 HELLS HELZ2 HERC6 HERPUD1 HES1 HES2 HEXIM2 HEY1 HIP1 HJURP HK2 HLA-A HLA-B HLA-DMA HLA-DMB HLA-DOA HLA-DOB HLA-DPA1 HLA-DPB1 HLA-DQA1 HLA-DQA2 HLA-DQB1 HLA-DQB2 HLA-DRA HLA-DRB1 HLA-DRB5 HLA-E HLA-F HMGA1 HMGA2 HMGB2 HMGB3 HMGCS1 HMGN2 HMGN5 HMMR HMOX1 HNRNPA3 HOMER2 HOXA5 HOXC13 HP HPDL HPGD HPRT1 HR HRH1 HS3ST3A1 HSD11B1 HSD11B1L HSD11B2 HSD17B2 HSD3B7 HSF2BP HSF4 HSH2D HSP90AA1 HSPA1A HSPA8 HSPB1 HSPB8 HSPE1 HSPG2 HYI ICAM1 ICAM4 ICAM5 ID1 ID2 ID3 IDI1 IDO1 IDUA IER2 IER3 IFFO2 IFI16 IFI27 IFI30 IFI35 IFI44 IFI44L IFI6 IFIH1 IFIT1 IFIT2 IFIT3 IFIT5 IFITM1 IFITM10 IFITM2 IFITM3 IFNAR2 IFNGR1 IFNLR1 IFT38 IGBP1 IGF1R IGFBP3 IGFBP6 IGFBP7 IGFL1 IGFL2 IGFL3 IGSF3 IGSF9 IGSF9B IKBIP IL11 IL12RB1 IL13RA1 IL15 IL15RA IL17RC IL17RE IL18 IL18BP IL18R1 IL1A IL1B IL1R1 IL1R2 IL1RAP IL1RAPL2 IL20RA IL20RB IL23A IL24 IL27RA IL31RA IL32 IL33 IL33R IL4R IL6 IL6R IL7 IL7R ILK IMPA2 IMPDH1 INAVA INCENP INHBA INHBE INO80C INPP4B INPP5D INSC INSIG1 INSYN2B IP6K3 IQCJ-SCHIP1 IQGAP2 IQGAP3 IRF1 IRF2 IRF2BPL IRF6 IRF7 IRF9 IRX3 IRX5 ISG15 ISG20 ITGA1 ITGA10 ITGA2 ITGA3 ITGA5 ITGA6 ITGAV ITGB2 ITGB3 ITGB5 ITK ITPK1 IVL IVNS1ABP JAG1 JAK2 JDP2 JMJD6 JMY JPT1 JRK JUN JUNB JUP KANK4 KCNIP3 KCNJ15 KCNK15 KCNK5 KCNMB4 KCNQ3 KCTD11 KCTD14 KCTD15 KDELR3 KHDRBS3 KHK KIAA0040 KIAA0513 KIF11 KIF14 KIF15 KIF18A KIF18B KIF20A KIF20B KIF21B KIF23 KIF2C KIF3C KIF4A KIFC1 KIFC3 KIRREL1 KLC3 KLC4 KLF11 KLF4 KLF6 KLHDC4 KLHDC7B KLHDC8B KLHL24 KLHL25 KLHL38 KLK10 KLK5 KNL1 KNSTRN KNTC1 KPNA2 KRT1 KRT10 KRT13 KRT14 KRT15 KRT16 KRT17 KRT18 KRT4 KRT6A KRT6B KRT6C KRT7 KRT78 KRT8 KRT80 KRT81 KRT85 KRT86 KRTDAP KSR1 KYNU L1CAM LAD1 LAMA3 LAMB1 LAMB2 LAMB3 LAMB4 LAMC2 LAMP3 LAP3 LAPTM5 LARGE2 LARP6 LAT2 LBH LBR LCAT LCE3D LCE3E LCN2 LCP1 LDHA LDLR LEF1 LETM2 LETMD1 LFNG LGALS1 LGALS3BP LGALS7B LGALS9 LGMN LHFPL6 LIF LIFR LIG1 LIMA1 LIMCH1 LIN7B LIPG LMCD1 LMNB1 LMNB2 LMO4 LMO7 LOC128706666 LOX LOXL2 LPAR5 LPAR6 LPCAT1 LPXN LRAT LRATD1 LRATD2 LRCH2 LRG1 LRP1 LRP3 LRP8 LRR1 LRRC59 LRRK1 LRRK2 LSM6 LTB4R LTBP1 LTBP2 LTBP3 LTBP4 LTC4S LURAP1L LY6D LY6E LY6G6C LY6K LY96 LYAR LYLDT1 LYPD3 LYPD5 LYRM9 LZTS3 MACROD1 MAD2L1 MAF MAFB MAGED1 MAGED2 MAGOHB MAL2 MALL MAN1A1 MANF MAOA MAP1B MAP2 MAP2K3 MAP3K5 MAP3K7CL MAP3K8 MAP3K9 MAP4K4 MAP7D2 MAPK13 MAPRE3 MARCKSL1 MARCO MASTL MATN3 MB21D2 MBOAT2 MCAM MCF2 MCL1 MCM10 MCM2 MCM3 MCM4 MCM5 MCM6 MCM7 MCM8 MCTP1 MCUB MDFI MDGA1 MDK MED24 MEFV MEGF6 MELK MELTF MEP1B METRN METTL9 MFAP5 MFGE8 MGLL MICAL1 MICAL2 MICB MILR1 MIOS MIS18A MISP MITF MKI67 MKNK2 MLKL MLLT11 MMD MME MMP1 MMP10 MMP14 MMP19 MMP2 MMP25 MMP28 MMP9 MND1 MOB3B MOB3C MOCOS MOV10 MPRIP MPZL2 MR1 MRAS MRC2 MREG MRGPRX3 MROH6 MSANTD3 MSH2 MSH6 MSLN MSMO1 MSN MSRB1 MSRB3 MST1 MST1R MT1E MT1F MT1X MT2A MTBP MTFR1L MTFR2 MTHFD2 MTHFD2L MTHFR MTSS1 MTURN MUC1 MUC21 MUCL1 MVD MVP MX1 MXD3 MXI1 MXRA8 MYADM MYBL1 MYBL2 MYD88 MYEOV MYH15 MYH9 MYL7 MYL9 MYO10 MYO1B MYO7B MYORG MYOT NABP1 NAGK NALCN NAMPT NASP NAV1 NAV3 NBPF20 NCAPD2 NCAPD3 NCAPG NCAPG2 NCAPH NCAPH2 NCCRP1 NCEH1 NCF2 NCOA7 NDC1 NDC80 NDRG1 NDUFC2-KCTD14 NECTIN1 NECTIN4 NEDD4L NEDD9 NEIL1 NEIL3 NEK2 NEMP1 NEMP2 NEURL1B NEXN NFASC NFE2 NFE2L1 NFIL3 NFKBIZ NGEF NHERF2 NIBAN2 NIPAL4 NKPD1 NKX3-1 NLGN2 NLRC5 NLRP1 NLRP3 NMI NMU NNMT NOCT NOL4L NOTCH1 NOTCH3 NOX5 NOXA1 NPM3 NR1D1 NR1D2 NR1H3 NREP NRG1 NRGN NRIP3 NRP1 NRP2 NSD2 NSG1 NT5C3A NT5DC2 NTN4 NTSR1 NUAK1 NUAK2 NUB1 NUDCD1 NUDT1 NUDT15 NUF2 NUP107 NUP85 NUP93 NUPR1 NUSAP1 OAS1 OAS2 OAS3 OASL OCIAD2 OCLN ODAPH ODC1 ODF2 OGFR OGFRL1 OIP5 OLAH OLFM4 OLR1 OPLAH OPN3 OPTN OR2A7 ORAI2 ORAI3 ORC1 ORC6 ORMDL2 OSBP2 OSBPL7 OSMR OVGP1 OVOL1 P2RX4 P2RX7 P2RY2 P3H2 P4HA2 P4HA3 P4HTM PAK3 PALLD PALM2AKAP2 PALMD PANX1 PAPLN PAPSS2 PAQR4 PAQR5 PAQR6 PAQR7 PARD3 PARP10 PARP12 PARP14 PARP2 PARP3 PARPBP PBK PBX1 PBXIP1 PC PCBP3 PCDH1 PCDH7 PCDHB14 PCDHGA10 PCED1B PCGF5 PCK2 PCLAF PCNA PCSK1 PDCD4 PDGFA PDGFB PDGFC PDK2 PDK4 PDLIM2 PDLIM7 PDP1 PDPN PDSS1 PDXK PDZK1 PDZK1IP1 PEA15 PEAR1 PEG10 PERP PFAS PFKFB3 PGBD5 PGBDF PGCKA1 PGGHG PGLYRP3 PGM2L1 PGM3 PGP PHC2 PHF19 PHGDH PHLDA1 PHLDA2 PHLDB1 PHLDB3 PI3 PIERCE2 PIF1 PIK3C2B PIK3CD PIK3IP1 PIK3R3 PIM3 PIMREG PINK1 PIR PITPNC1 PITPNM3 PJA1 PKMYT1 PLA2G2A PLA2G4A PLA2G4E PLA2G4F PLA2G6 PLAAT2 PLAAT4 PLAC8 PLAT PLAU PLAUR PLCB4 PLCD1 PLCH2 PLD5 PLEK2 PLEKHA4 PLEKHA7 PLEKHG4 PLEKHO1 PLIN3 PLK1 PLK2 PLK3 PLK4 PLOD1 PLOD2 PLPP4 PLPPR2 PLSCR1 PLSCR3 PLSCR4 PLXDC2 PLXNA2 PLXNB1 PMAIP1 PMEPA1 PML PMP22 PNLIPRP3 PNPLA2 PNRC1 POC1A PODNL1 PODXL POGLUT3 POLA1 POLA2 POLD1 POLD3 POLE2 POLM POLQ POLR1G POLR2J3 POLR3G POLR3K PORCN POSTN PPARD PPARGC1B PPBP PPFIA3 PPFIA4 PPFIBP2 PPL PPM1L PPP1R14C PPP1R15A PPP1R3B PPP2R2B PPP2R2C PPP2R5B PRAG1 PRC1 PRDM1 PRDM8 PRICKLE2 PRIM1 PRIM2 PRKAG2 PRKCH PRODH PROM2 PROSER2 PRR11 PRR15 PRR15L PRR5L PRRX2 PRSS23 PRSS3 PRSS8 PRUNE2 PSAT1 PSCA PSD4 PSG4 PSMA4 PSMB10 PSMB8 PSMB9 PSMC3IP PSMD2 PSME1 PSME2 PSPH PSRC1 PTGES PTGS2 PTHLH PTN PTPN12 PTPRF PTPRK PTPRS PTPRU PTPRZ1 PTTG1 PXDC1 PXDN PXN PYGB PYGL PYHIN1 QSOX1 RAB26 RAB27A RAB27B RAB30 RAB31 RAB32 RAB38 RAB43 RAB4B RAB7B RABAC1 RACGAP1 RAD18 RAD51 RAD51AP1 RAD54B RAD54L RAET1E RAET1G RAET1L RAI14 RALB RALGPS2 RAMP1 RANBP1 RANGAP1 RAPGEF3 RAPGEFL1 RAPH1 RARRES1 RASGEF1B RASL11B RASSF5 RASSF7 RBBP8 RBCK1 RBL1 RBM47 RBMS2 RBP4 RCSD1 RDH10 REC8 RECQL4 RELB RELT RETREG1 RFC2 RFC3 RFC4 RFC5 RFTN1 RFX5 RGCC RGMA RGS2 RGS3 RHBDF1 RHBDF2 RHCG RHEBL1 RHOB RHOBTB2 RHOBTB3 RHOC RHOF RHOU RHOV RHPN1 RIBC2 RILP RIN2 RIPK2 RIPK4 RIPOR2 RMI2 RNASE1 RNASE4 RNASE7 RNASEH2A RNF114 RNF152 RNF19B RNF213 RNF24 ROBO4 ROR1 RORC ROS1 RPE65 RPGR RPS6KA2 RPS6KA4 RPS6KL1 RRAS RRBP1 RRM1 RRM2 RRP7A RSAD2 RSPO2 RTN1 RTN2 RTN4R RTN4RL1 RTP4 RUMY1 RUMY2 RUMY3 RUMY4 RUNX2 RUSC2 S100A10 S100A12 S100A2 S100A3 S100A7 S100A8 S100A9 S100P S1PR1 S1PR3 SAA1 SAA2 SAA2-SAA4 SACK1A SACK1D SACK1E SACK1G SAMD11 SAMD9 SAMD9L SAMHD1 SAMSN1 SAP30 SAPCD2 SAT1 SBNO2 SBSN SCD SCD5 SCEL SCG5 SCGB1A1 SCGB3A2 SCHIP1 SCML1 SCNN1B SCNN1G SCPEP1 SDCBP2 SDF2L1 SDR16C5 SDSL SEC24D SEC31B SEC61G SECTM1 SEL1L3 SELENBP1 SELENOM SELENOP SELPLG SEMA3A SEMA3C SEMA4B SEMA4C SEMA6A SEMA6D SEMA7A SERINC2 SERPINA3 SERPINA5 SERPINB1 SERPINB13 SERPINB2 SERPINB3 SERPINB4 SERPINB5 SERPINB7 SERPINE1 SERPINE2 SERPINF1 SERPINF2 SERPING1 SERPINH1 SERTAD4 SESN1 SESN2 SFMBT2 SFN SFTPD SGK1 SGO1 SGO2 SGPP2 SH2B3 SH2D2A SH2D3A SH2D4A SH2D5 SH3BGRL3 SH3BP1 SH3BP2 SH3BP5 SH3KBP1 SH3RF2 SH3TC1 SH3TC2 SHCBP1 SHFL SHISA4 SIPA1L2 SIRPA SIX1 SKA1 SKA3 SKIL SKP2 SLAMF8 SLAMF9 SLC12A4 SLC12A7 SLC15A3 SLC16A13 SLC16A14 SLC16A2 SLC16A4 SLC16A5 SLC16A7 SLC19A1 SLC1A3 SLC1A4 SLC20A1 SLC22A23 SLC22A5 SLC25A15 SLC25A18 SLC25A19 SLC25A22 SLC25A23 SLC25A27 SLC25A28 SLC25A29 SLC26A2 SLC27A2 SLC27A6 SLC29A1 SLC29A2 SLC29A3 SLC2A11 SLC2A14 SLC2A3 SLC2A5 SLC2A9 SLC35C1 SLC35F3 SLC37A1 SLC39A13 SLC41A2 SLC43A2 SLC43A3 SLC44A2 SLC44A5 SLC46A3 SLC47A2 SLC4A11 SLC4A3 SLC52A2 SLC67A1 SLC6A9 SLC7A11 SLC7A2 SLC7A6 SLC7A8 SLC9A7 SLCO2A1 SLCO3A1 SLCO4A1 SLFN12 SLFN13 SLFN5 SLITRK6 SLPI SLURP2 SMAD6 SMAD7 SMAD9 SMAGP SMARCD3 SMC1A SMC2 SMC4 SMIM14 SMIM29 SMOC1 SMOX SMPD1 SMS SMTN SMTNL1 SMURF2 SNAI1 SNAI2 SNCA SNCAIP SNCG SNN SNTB2 SNX10 SOCS1 SOCS2 SOCS3 SOD2 SORBS2 SORT1 SOWAHC SOX4 SOX7 SP100 SP110 SP140 SP140L SPAG1 SPAG5 SPARC SPC24 SPC25 SPDL1 SPHK1 SPINK6 SPOCD1 SPOCK1 SPRED1 SPRED2 SPRED3 SPRR1A SPRR1B SPRR2A SPRR2D SPRR2E SPRR2G SPRR3 SPRY1 SPRY4 SPSB1 SPTLC3 SPX SQLE SQOR SQSTM1 SRD5A3 SRGAP3 SRGN SRPX SRPX2 SRRM2 SRSF7 SSBP2 SSR3 ST6GAL1 STAC2 STAMBPL1 STARD10 STARD4 STARD5 STAT1 STAT2 STAT3 STAT4 STC1 STC2 STEAP1 STEAP2 STEAP4 STIL STING1 STK10 STK17A STK39 STMN1 STMN3 STOM STON2 STRA6 STRIP2 STX11 STX1A STXBP1 SULF2 SULT1A4 SULT1E1 SULT2B1 SUSD2 SUSD4 SUV39H1 SUV39H2 SVIL SYBU SYDE1 SYN3 SYNC SYNJ2 SYNM SYNPO SYT12 SYTL1 TACC2 TACC3 TACSTD2 TAF13 TAF1A TAGLN TAGLN2 TAGLN3 TAP1 TAP2 TAPBP TAPBPL TBC1D16 TBC1D2 TBC1D30 TBC1D8 TBL1X TCAF2 TCEA2 TCEAL3 TCF19 TCOF1 TCP11L1 TDRD9 TEAD4 TEDC1 TEDC2 TENM4 TENT5A TENT5B TESK2 TEX30 TFAP4 TFCP2L1 TFEB TFPI2 TFRC TG TGFA TGFB1I1 TGFB2 TGFBI TGFBR1 TGFBR2 TGFBR3 TGM1 TGM2 THBS3 THEM5 THEM6 THEMIS2 THSD4 TIAM1 TICRR TIMELESS TIMP1 TIMP2 TIMP3 TINAGL1 TIPIN TJP3 TK1 TLL1 TLR3 TM4SF1 TM4SF19 TMC4 TMC6 TMCC2 TMCC3 TMED7-TICAM2 TMED9 TMEM125 TMEM129 TMEM132A TMEM139 TMEM140 TMEM156 TMEM171 TMEM176B TMEM255B TMEM265 TMEM40 TMEM54 TMEM91 TMEM92 TMEM97 TMEM98 TMPO TMPRSS11E TMPRSS3 TMPRSS4 TMSB4X TMT1A TNC TNFAIP1 TNFAIP2 TNFAIP3 TNFRSF11B TNFRSF12A TNFRSF1B TNFRSF21 TNFRSF6B TNFSF10 TNFSF11 TNFSF13 TNFSF13B TNFSF14 TNIK TNNI2 TNS1 TOE1 TOM1 TOMM34 TONSL TOP1 TOP2A TOR4A TP53 TP53I11 TP53I3 TP53INP1 TP53INP2 TP63 TP73 TPD52L1 TPM1 TPM3 TPM4 TPRN TPST1 TPX2 TRA2B TRABD2A TRAF3IP3 TRAFD1 TRAIP TRANK1 TREM1 TRIB2 TRIB3 TRIM15 TRIM16 TRIM21 TRIM22 TRIM25 TRIM29 TRIM35 TRIM40 TRIM56 TRIM69 TRIML2 TRIO TRIP13 TRMT6 TRMT9B TRNP1 TROAP TRPM2 TSC22D2 TSC22D3 TSPAN13 TSPAN15 TSPAN18 TSPAN5 TSPAN9 TSPYL2 TTC39B TTK TTLL1 TUBA1A TUBA1B TUBA1C TUBA4A TUBB TUBB2A TUBB2B TUBB3 TUBB4B TUBE1 TUBG1 TUFT1 TUT7 TWIST1 TXNIP TXNRD1 TYMP TYMS TYRO3 TYSND1 UACA UBA6 UBA7 UBASH3B UBD UBE2C UBE2H UBE2L6 UBE2S UBE2T UBL3 UBTD1 UCN2 UGCG UGT1A6 UHRF1 ULBP2 ULK1 UNC13D UNC5B UPK3BL1 UPP1 USP1 USP18 USP43 USP54 UST UTRN VAMP5 VARS2 VASN VAT1 VAV3 VCAN VEGFA VEGFC VGF VGLL3 VIM VIPR1 VPS9D1 VRK1 VSIR VSNL1 VSTM2L VWA3B WARS1 WBP1L WDHD1 WDR25 WDR62 WDR76 WIPI1 WNT3 WNT5A WNT7A WNT9A WRAP53 WTIP XAF1 XDH XRCC2 XRCC3 XRN1 YIPF5 YPEL3 YPEL5 YWHAH ZBED2 ZBED3 ZBP1 ZBTB22 ZBTB43 ZBTB7B ZC3H12A ZEB1 ZEB2 ZFP36L1 ZFP57 ZGRF1 ZMIZ1 ZMYND15 ZNF114 ZNF185 ZNF267 ZNF33B ZNF358 ZNF365 ZNF367 ZNF395 ZNF467 ZNF519 ZNF580 ZNF581 ZNF750 ZNFX1 ZSCAN31 ZWILCH ZWINT

Column: 41467_2023_39729_MOESM17_ESM.xlsx-BMP2_down-TP53I11
Caption: post-MOBILE enrichment analysis, we ran GSEA on these pre-ranked lists of genes (Supplementary Data **14**)  Supplementary Data 14
Genes (249): ABR ACKR3 ADAM19 ADAMTS1 ADAMTS15 AFAP1L1 AFAP1L2 ALOX5AP ANO4 ANXA6 ANXA8L1 ARF4 ARHGEF18 ARHGEF40 ARID5A ATOSB ATP6V0A4 ATP8A2 ATP8B2 BMERB1 BPGM CALU CAP2 CAVIN1 CCDC9B CCNJL CCNP CD70 CDH2 CDKN2D CERCAM CHRNB1 CHST11 CHST15 CLIC3 CLU CMTM3 CNN3 CNTNAP1 COL27A1 COL8A1 CORO2B CORO6 COXFA4L3 CPNE2 CREB3 CREB3L2 CST6 CYTH1 DBNDD2 DGKI DHRS2 DNAJB5 DOCK10 DUSP8 EDN1 EPHB2 EPPK1 FADS3 FAM114A1 FAM167A FAM241B FAXDC2 FBLIM1 FBLN5 FBN1 FBXO2 FGD6 FGF1 FGF2 FHOD3 FMNL1 FNDC3B FNDC4 FOLR3 FXYD5 GALNT10 GALNT6 GAS6 GDPD5 GFPT2 GJA5 GPR161 GSN HBEGF HERPUD1 HSD11B1 HYI IER3 IFNLR1 IGFL1 IL23A IL32 IL6 ILK INAVA ITGA1 ITGAV ITGB2 ITGB3 ITGB6 IVNS1ABP JAG1 KDELR3 KIF3C KLF6 KLHL25 KRT8 L1CAM LARP6 LBH LCAT LCP1 LIF LMCD1 LPAR5 LTBP2 MAGED1 MAGED2 MANF MAP1B MARCKSL1 MATN3 MCAM MELTF MFAP5 MICAL1 MISP MMP14 MMP19 MMP2 MMP9 MOB3B MRC2 MSRB3 MYD88 MYH15 MYH9 MYL7 MYL9 MYO7B NAGK NCF2 NEDD9 NEURL1B NKX3-1 NLRP3 NTN4 NUAK1 NUAK2 OCIAD2 ODAPH ORAI2 P2RX4 P4HA3 PALLD PAPSS2 PCDH1 PDGFA PDGFB PDGFC PDPN PDZK1 PEAR1 PGM2L1 PGM3 PHLDB1 PIK3CD PLAU PLAUR PLCB4 PLCH2 PLEKHO1 PLOD2 PLXDC2 PODXL POGLUT3 PPBP PPP2R2B PPP2R5B PRICKLE2 PRR5L PRSS23 PSG4 PTGS2 PTPRF PTPRK PXDN RAB43 RAET1L RELB RFTN1 RHBDF1 ROBO4 RRBP1 RTN2 SCARA3 SEC24D SEMA3C SEMA4C SEMA7A SEPTIN5 SIRPA SLAMF9 SLC12A4 SLC16A13 SLC35F3 SLC41A2 SLC44A2 SLC46A3 SLCO2A1 SP140 SPARC SPOCD1 SPOCK1 SPRED3 SPRR2G STARD10 SUSD4 SYNPO TAGLN TCP11L1 TENM4 TGFB1I1 TGFB2 TGFBR1 TGM2 TM4SF19 TMC6 TMCC2 TMED7-TICAM2 TMEM132A TMEM40 TMEM54 TMEM92 TMSB4X TNC TNFAIP1 TP53INP2 TRIO TSPAN5 TUBB2B TUFT1 ULBP2 VIM WNT3 WNT5A WNT7A ZFP57

Column: 41467_2023_39729_MOESM17_ESM.xlsx-BMP2_up-ID1
Caption: post-MOBILE enrichment analysis, we ran GSEA on these pre-ranked lists of genes (Supplementary Data **14**)  Supplementary Data 14
Genes (240): A2ML1 ABCA12 ABCA6 ABCB6 ACOT11 ADGRE2 ADIRF AKR1C1 ALDH1A2 ALDH3A2 ALDH3B2 ALOX12B ALOXE3 AP5B1 AQP3 AQP9 ARHGEF4 ARL4A ARRDC3 ATG9B ATOH8 ATP1A1 AVPI1 BAMBI BDKRB1 BDKRB2 CA12 CAMKK1 CAVIN2 CCDC33 CCN5 CCNA1 CD55 CDC25B CDH16 CDKN1C CDSN CEBPD CENPP CHCHD10 CIART CLMP CNFN COQ8A CREB5 CRIP2 CSTA CTSC CYP4F11 DAPL1 DCN DDIT4 DEFB1 DEFB131B DHRS9 DLX1 DLX2 DLX3 DNER DOK4 DSG4 DST DUSP2 DUSP23 EGR1 EIF4EBP3 ELFN2 ENTPD3 EPAS1 EPN3 EREG ERRFI1 ERVMER34-1 EXOSC5 FAM110C FAM25A FAT2 FGFBP1 FKBP5 FLRT3 FLVCR2 FMN2 FOS FOXN1 FOXO1 FRMD3 FZD8 GAREM1 GCLC GJB2 GK GLCCI1 GLUD1 GPAT3 GPM6B GPR141 GPR15LG GRHL3 HES1 HEY1 HIP1 HK2 HMGN5 HOXC13 HPDL HPGD HR HSD17B2 HSPE1 ID2 ID3 IFITM10 IGFBP3 IGSF9B IL1RN IL20RA IL20RB INSYN2B ITGB8 JRK JUNB KAZALD1 KLHDC4 KLK10 KRT15 KRT16 KRT6C KRT78 KRT80 LCN2 LRAT LRATD1 LY6G6C LY6K LYAR MAL2 MALL MAOA MAP3K5 MCM8 METTL9 MMP1 MTHFD2L NAV2 NCAPD3 NCCRP1 NDC1 NPM3 NRP2 ODC1 OLAH OVOL1 PAQR5 PDSS1 PGBD5 PGLYRP3 PI3 PLA2G4A PLAC8 PLEKHA7 PNLIPRP3 POLA1 PPARGC1B PPFIBP2 PRKAG2 PRRX2 PRSS3 PRXL2A PSCA PTGES PTPRZ1 PXYLP1 RAB27B RAPGEF3 RAPGEFL1 RASGEF1B RASL11B RBP4 RGCC RGS2 RHCG RPGR S100A7 S100P SACK1G SAMD11 SAP30 SBSN SCNN1B SCNN1G SERPINB13 SERPINB2 SH3TC1 SIPA1L2 SLC16A7 SLC1A3 SLC29A3 SLC7A11 SLC7A8 SLCO4A1 SMAD6 SMAD9 SORBS2 SPINK5 SPRR1A SPRR1B SPRR2E SPRR3 SPRY1 SPX SRGAP3 SRRM2 ST3GAL4 ST6GAL1 STEAP4 STOM STRA6 SULT1E1 SULT2B1 SYBU SYN3 SYNM TBC1D30 TBC1D8 TENT5B TFAP4 TGM5 THEM5 THEM6 TMT1A TREM1 TRIM29 TRMT6 TXNIP UNC13D UNC5B XDH ZBTB16 ZBTB7B ZNF114

Column: 41467_2023_39729_MOESM17_ESM.xlsx-BMP2_UpDown-ID1
Caption: post-MOBILE enrichment analysis, we ran GSEA on these pre-ranked lists of genes (Supplementary Data **14**)  Supplementary Data 14
Genes (490): A2ML1 ABCA12 ABCA6 ABCB6 ABR ACKR3 ACOT11 ADAM19 ADAMTS1 ADAMTS15 ADGRE2 ADIRF AFAP1L1 AFAP1L2 AKR1C1 ALDH1A2 ALDH3A2 ALDH3B2 ALOX12B ALOX5AP ALOXE3 ANO4 ANXA6 ANXA8L1 AP5B1 AQP3 AQP9 ARF4 ARHGEF18 ARHGEF4 ARHGEF40 ARID5A ARL4A ARRDC3 ATG9B ATOH8 ATOSB ATP1A1 ATP6V0A4 ATP8A2 ATP8B2 AVPI1 BAMBI BDKRB1 BDKRB2 BMERB1 BPGM CA12 CALU CAMKK1 CAP2 CAVIN1 CAVIN2 CCDC33 CCDC9B CCN5 CCNA1 CCNJL CCNP CD55 CD70 CDC25B CDH16 CDH2 CDKN1C CDKN2D CDSN CEBPD CENPP CERCAM CHCHD10 CHRNB1 CHST11 CHST15 CIART CLIC3 CLMP CLU CMTM3 CNFN CNN3 CNTNAP1 COL27A1 COL8A1 COQ8A CORO2B CORO6 COXFA4L3 CPNE2 CREB3 CREB3L2 CREB5 CRIP2 CST6 CSTA CTSC CYP4F11 CYTH1 DAPL1 DBNDD2 DCN DDIT4 DEFB1 DEFB131B DGKI DHRS2 DHRS9 DLX1 DLX2 DLX3 DNAJB5 DNER DOCK10 DOK4 DSG4 DST DUSP2 DUSP23 DUSP8 EDN1 EGR1 EIF4EBP3 ELFN2 ENTPD3 EPAS1 EPHB2 EPN3 EPPK1 EREG ERRFI1 ERVMER34-1 EXOSC5 FADS3 FAM110C FAM114A1 FAM167A FAM241B FAM25A FAT2 FAXDC2 FBLIM1 FBLN5 FBN1 FBXO2 FGD6 FGF1 FGF2 FGFBP1 FHOD3 FKBP5 FLRT3 FLVCR2 FMN2 FMNL1 FNDC3B FNDC4 FOLR3 FOS FOXN1 FOXO1 FRMD3 FXYD5 FZD8 GALNT10 GALNT6 GAREM1 GAS6 GCLC GDPD5 GFPT2 GJA5 GJB2 GK GLCCI1 GLUD1 GPAT3 GPM6B GPR141 GPR15LG GPR161 GRHL3 GSN HBEGF HERPUD1 HES1 HEY1 HIP1 HK2 HMGN5 HOXC13 HPDL HPGD HR HSD11B1 HSD17B2 HSPE1 HYI ID2 ID3 IER3 IFITM10 IFNLR1 IGFBP3 IGFL1 IGSF9B IL1RN IL20RA IL20RB IL23A IL32 IL6 ILK INAVA INSYN2B ITGA1 ITGAV ITGB2 ITGB3 ITGB6 ITGB8 IVNS1ABP JAG1 JRK JUNB KAZALD1 KDELR3 KIF3C KLF6 KLHDC4 KLHL25 KLK10 KRT15 KRT16 KRT6C KRT78 KRT8 KRT80 L1CAM LARP6 LBH LCAT LCN2 LCP1 LIF LMCD1 LPAR5 LRAT LRATD1 LTBP2 LY6G6C LY6K LYAR MAGED1 MAGED2 MAL2 MALL MANF MAOA MAP1B MAP3K5 MARCKSL1 MATN3 MCAM MCM8 MELTF METTL9 MFAP5 MICAL1 MISP MMP1 MMP14 MMP19 MMP2 MMP9 MOB3B MRC2 MSRB3 MTHFD2L MYD88 MYH15 MYH9 MYL7 MYL9 MYO7B NAGK NAV2 NCAPD3 NCCRP1 NCF2 NDC1 NEDD9 NEURL1B NKX3-1 NLRP3 NPM3 NRP2 NTN4 NUAK1 NUAK2 OCIAD2 ODAPH ODC1 OLAH ORAI2 OVOL1 P2RX4 P4HA3 PALLD PAPSS2 PAQR5 PCDH1 PDGFA PDGFB PDGFC PDPN PDSS1 PDZK1 PEAR1 PGBD5 PGLYRP3 PGM2L1 PGM3 PHLDB1 PI3 PIK3CD PLA2G4A PLAC8 PLAU PLAUR PLCB4 PLCH2 PLEKHA7 PLEKHO1 PLOD2 PLXDC2 PNLIPRP3 PODXL POGLUT3 POLA1 PPARGC1B PPBP PPFIBP2 PPP2R2B PPP2R5B PRICKLE2 PRKAG2 PRR5L PRRX2 PRSS23 PRSS3 PRXL2A PSCA PSG4 PTGES PTGS2 PTPRF PTPRK PTPRZ1 PXDN PXYLP1 RAB27B RAB43 RAET1L RAPGEF3 RAPGEFL1 RASGEF1B RASL11B RBP4 RELB RFTN1 RGCC RGS2 RHBDF1 RHCG ROBO4 RPGR RRBP1 RTN2 S100A7 S100P SACK1G SAMD11 SAP30 SBSN SCARA3 SCNN1B SCNN1G SEC24D SEMA3C SEMA4C SEMA7A SEPTIN5 SERPINB13 SERPINB2 SH3TC1 SIPA1L2 SIRPA SLAMF9 SLC12A4 SLC16A13 SLC16A7 SLC1A3 SLC29A3 SLC35F3 SLC41A2 SLC44A2 SLC46A3 SLC7A11 SLC7A8 SLCO2A1 SLCO4A1 SMAD6 SMAD9 SORBS2 SP140 SPARC SPINK5 SPOCD1 SPOCK1 SPRED3 SPRR1A SPRR1B SPRR2E SPRR2G SPRR3 SPRY1 SPX SRGAP3 SRRM2 ST3GAL4 ST6GAL1 STARD10 STEAP4 STOM STRA6 SULT1E1 SULT2B1 SUSD4 SYBU SYN3 SYNM SYNPO TAGLN TBC1D30 TBC1D8 TCP11L1 TENM4 TENT5B TFAP4 TGFB1I1 TGFB2 TGFBR1 TGM2 TGM5 THEM5 THEM6 TM4SF19 TMC6 TMCC2 TMED7-TICAM2 TMEM132A TMEM40 TMEM54 TMEM92 TMSB4X TMT1A TNC TNFAIP1 TP53I11 TP53INP2 TREM1 TRIM29 TRIO TRMT6 TSPAN5 TUBB2B TUFT1 TXNIP ULBP2 UNC13D UNC5B VIM WNT3 WNT5A WNT7A XDH ZBTB16 ZBTB7B ZFP57 ZNF114

Column: 41467_2023_39729_MOESM17_ESM.xlsx-TGFB1_up-ATP8B2
Caption: post-MOBILE enrichment analysis, we ran GSEA on these pre-ranked lists of genes (Supplementary Data **14**)  Supplementary Data 14
Genes (431): ABR ABTB2 ACKR3 ACSL4 ACTN1 ADAM12 ADAM19 ADAMTS1 ADAMTS15 ADAMTS6 ADCY7 ADGRG1 AFAP1L1 AFAP1L2 ALDH1L2 ALOX5AP AMIGO2 ANGPTL4 ANO4 ANTXR2 ANXA6 ANXA8L1 APBB2 ARF4 ARHGEF18 ARHGEF40 ARID5A ARL4C ATOSB ATP6V0A4 ATP8A2 AXL B3GALNT1 B3GNT3 BMERB1 BPGM BTN2A2 C5AR2 CALR CALU CAP1 CAP2 CAPN2 CAVIN1 CCDC107 CCDC80 CCDC9B CCN2 CCNJL CCNP CD70 CDH2 CDH4 CDK14 CDK18 CDKN2D CDR2 CERCAM CFAP251 CHRNB1 CHST11 CHST15 CLDN1 CLIC3 CLU CMTM3 CNN3 CNTNAP1 COL27A1 COL4A1 COL4A2 COL7A1 COL8A1 CORO1A CORO2B CORO6 COXFA4L3 CPNE2 CREB3 CREB3L2 CSRP1 CST6 CXCL1 CXCL8 CYFIP2 CYTH1 DAB2 DAPK3 DAPP1 DBNDD2 DDAH1 DDAH2 DENND3 DGKI DHRS2 DIXDC1 DMBT1 DNAJB2 DNAJB5 DOCK10 DRAM1 DUSP8 EDN1 EFNA1 EHD1 EMP3 EPCAM EPHB2 EPPK1 FADS2 FADS3 FAM114A1 FAM167A FAM241B FAP FAXDC2 FBLIM1 FBLN5 FBN1 FBXO2 FGD6 FGF1 FGF2 FGF5 FHOD3 FLI1 FLNB FLOT2 FMNL1 FN1 FNDC3B FNDC4 FOLR3 FRMD6 FSTL1 FSTL3 FXYD5 GALNT10 GALNT3 GALNT6 GAS6 GDF11 GDPD5 GFPT2 GJA5 GPAM GPR161 GRAMD1B GSN HBEGF HERPUD1 HMGB3 HMOX1 HOMER3 HSD11B1 HYI IER3 IFNLR1 IGF1R IGFBP7 IGFL1 IGFL3 IKBIP IL15 IL1A IL1B IL23A IL32 IL6 IL7R ILK INAVA INPP4B ITGA1 ITGAV ITGB2 ITGB3 ITGB6 IVNS1ABP JAG1 JUN KDELR3 KIF3C KIRREL1 KLC3 KLF6 KLHL25 KRT8 L1CAM LAMA3 LAMB3 LARGE2 LARP6 LBH LCAT LCP1 LGALS1 LHFPL6 LIF LIMCH1 LMCD1 LPAR5 LTBP2 LYLDT1 MAGED1 MAGED2 MANF MAP1B MARCKSL1 MATN3 MCAM MCF2 MELTF MFAP5 MICAL1 MICAL2 MISP MLLT11 MMP14 MMP19 MMP2 MMP9 MOB3B MRC2 MROH6 MSMO1 MSN MSRB3 MT1F MVD MYADM MYD88 MYH15 MYH9 MYL7 MYL9 MYO7B NAGK NCEH1 NCF2 NEDD9 NEURL1B NKX3-1 NLGN2 NLRP1 NLRP3 NOL4L NRIP3 NTN4 NUAK1 NUAK2 OCIAD2 ODAPH ORAI2 P2RX4 P4HA2 P4HA3 PAK3 PALLD PAPSS2 PARP12 PCDH1 PDCD1LG2 PDGFA PDGFB PDGFC PDLIM7 PDPN PDXK PDZK1 PEA15 PEAR1 PGM2L1 PGM3 PHLDB1 PIK3CD PJA1 PLAU PLAUR PLCB4 PLCH2 PLEKHO1 PLIN3 PLK2 PLK3 PLOD1 PLOD2 PLXDC2 PMEPA1 PODXL POGLUT3 POSTN PPBP PPP2R2B PPP2R5B PRICKLE2 PRR5L PRSS23 PSG4 PSMD2 PTGS2 PTPRF PTPRK PVR PXDC1 PXDN QSOX1 RAB43 RABAC1 RAET1L RASSF7 RBMS2 RELB RETREG1 RFTN1 RHBDF1 RHOB RHOC RHOF ROBO4 RRAS RRBP1 RTN2 RTN4R SCARA3 SCG5 SCHIP1 SDCBP2 SEC24D SELENOM SEMA3C SEMA4C SEMA7A SEPTIN5 SERPINE2 SERTAD4 SH2D2A SIRPA SLAMF9 SLC12A4 SLC16A13 SLC16A2 SLC27A6 SLC29A1 SLC35C1 SLC35F3 SLC37A1 SLC39A13 SLC41A2 SLC44A2 SLC45A3 SLC46A3 SLC4A3 SLC52A2 SLC7A2 SLCO2A1 SMCO4 SMOX SMURF2 SNAI1 SOCS2 SOX4 SP140 SPARC SPOCD1 SPOCK1 SPRED3 SPRR2G SSR3 STARD10 STXBP1 SUSD4 SYDE1 SYNC SYNPO TAGLN TAGLN2 TCEAL3 TCP11L1 TENM4 TGFB1I1 TGFB2 TGFBI TGFBR1 TGM2 TIMP2 TM4SF19 TMC6 TMCC2 TMED7-TICAM2 TMED9 TMEM132A TMEM139 TMEM154 TMEM265 TMEM40 TMEM54 TMEM92 TMEM98 TMSB4X TNC TNFAIP1 TNFAIP2 TNFAIP3 TOM1 TP53I11 TP53I3 TP53INP2 TRIB3 TRIO TSPAN5 TUBB2A TUBB2B TUFT1 UACA UBTD1 UCN2 ULBP2 UTRN VASN VCAN VEGFA VIM VSTM2L WNT3 WNT5A WNT7A WNT9A ZEB1 ZFP57 ZNF185
